Paper: PMC11787365
Gene lists read by software from the paper's tables and supplementary files (Rummagene). Names were converted to human gene symbols, whatever the organism studied; row order is not kept.

Column: 41598_2025_Article_88568.nxml-Table_1-Name_homo
Genes (6): ACTB, JUN, NAMPT, S100A8, SERPINA1, VCAN
